Source: Rummagene, which extracts columns of genes from supplementary tables. Genes are given as human symbols even where the study used another organism, and not in the table's order.

Genes (2047): RPL23A, SCAMP4, PABPC1, ENO2, SDHD, TKT, TXNL1, TSLIG3B, IMP4, YWHAZ, RACK1, UGP2, RFK, MAP3K20, SSU72, PRPF39, BLVRB, ATP2A2, MAPK14, ATXN10, EIF4A1, LONP1, GADD45GIP1, HNRNPA1, THOC2, LBR, GATA1, CAVIN2, AP3S1, RPS23, ISYNA1, LCP1, ZNRF1, ESS2, MED19, ECH1, NOL11, FAH, SLC25A21, RDX, UBE2T, APRT, POLE3, RANBP1, EIF4A2, RFC2, CNDP2, TOMM6, RHOT2, RPS18, TXNRD1, SNRNP200, YKT6, LLPH, KIF2C, STAU2, HNRNPH3, SLC3A2, CHEK1, AARS1, ICAM1, GNL3, RPL34, DDX54, RRM2, RSU1, TRA2A, BCCIP, LRRC57, CPSF3, CMPK1, CDC45, TFRC, AK2, SYPL1, TMPO, CSE1L, SUPT16H, STK38, CUL4B, ALDH9A1, STRBP, ARRB1, CFAP20, NPEPPS, SNRPA1, CCDC50, PLK1, SMARCA5, PDCL, DDX5, NEK2, MCM3, HEBP1, HEXB, SRSF3, GDI2, DNAJC21, SNRPE, SLC25A1, CAVIN1, HSP90AB1, UBAC1, TMEM14C, SNX12, DPM3, VDAC1, FEN1, CARM1, PRPS2, NIBAN1, PSMD3, UBTF, DBNL, MTX1, SAMM50, SP1, TAF8, EPCAM, VBP1, VDAC3, ASPH, SMAD3, CAPZA1, RPA3, IDH2, AIP, UBE2L3, SFN, COLGALT1, G3BP2, EIF3B, AURKA, VCL, FKBP5, AGPS, SLC25A4, EIF3A, RDH13, PDLIM7, TOMM40, GATAD2B, F11R, CYRIB, FTL, CUTA, MAD2L1, DPF2, RPL24, PRKAR1A, PRPSAP1, HSPH1, EXOSC4, HBZ, EEF2, CKS1B, MRPS18B, TM9SF3, RAB27A, EMC2, ANP32B, CTBP1, LYRM4, DLD, PRKCSH, VMP1, GTF2A1, LAS1L, STX10, ASF1A, NDUFA13, HSP90AA1, PSME1, GRHPR, RPS6KA3, ALYREF, CTSZ, CDK5RAP3, SNRPB2, YIPF4, FDXR, SARNP, TTC9C, MRPL14, DUSP3, RPL18A, LDHA, RPS20, MRPL2, METAP2, DDX42, DRG1, RPS4X, GFUS, DDX1, ELOB, AP1S1, NRBP1, PIP4K2C, ADPRS, BANP, QPRT, COX7A2L, CWC15, NIP7, TLN1, RPS15A, PA2G4, METAP1, RPL11, FRRS1, HYOU1, ICAM4, SLC29A1, KGD4, LYAR, RMDN1, NACC1, DHX30, PSMB1, UQCRC1, SEC24C, PHGDH, DCTN6, MRPL1, MDH2, APOL2, NIBAN2, KPNA3, RPL8, IARS2, SLC1A4, EPB41L2, CISD2, AASDHPPT, UROD, HIBCH, ACTL6A, COTL1, PGM3, VMA22, RECQL, SLIRP, KIF2A, TPST2, UQCR10, ECHS1, RO60, BCAT1, COPG1, ZWINT, RPL15, EEF1G, SART1, RAB23, SRSF2, AAMDC, PSIP1, WBP2, STOM, CAT, SEC22B, TPD52L2, RSRC2, DHFR, PPP2R1B, TMED9, DNAJB9, OTUD6B, KCTD20, RPS9, GPI, DYNC1LI1, GTF2F2, RPS28, PSME2, GFI1B, SNX3, LDLRAP1, NUP98, BTF3, TBPL1, TBCA, TSN, CENPV, CSTF3, KHDRBS1, USP14, TMOD3, RAB31, SLC25A3, AKR1C1, PSME3IP1, CYB5R3, FDFT1, RBM17, THEM4, HBE1, FYTTD1, HMGB3, GSTK1, ARL6IP6, FASN, DCTN3, MNAT1, SCP2, IPO5, SUMO1, HADHA, ATIC, PITHD1, NUDT5, ADD1, SF1, PSMG1, EIF3H, HBG1, RPL37A, MRPL22, TAF15, DAZAP1, NUP93, SRSF6, DYNC1LI2, ZC3HAV1, VPS18, HSPA4, UBAP2L, RANBP9, COPS4, IMMT, STARD7, ABCE1, EWSR1, CALR, NAB2, AIMP1, RAB21, RRM1, EXOSC2, NUP43, PPA1, PSME3, TMEM43, SKIC8, ZC3H15, CHTF8, NDUFB10, HARS1, MAPRE1, PKM, FADS1, HNRNPL, ARCN1, RPS12, DCAF8L2, PAK2, RBIS, RPL14, COPA, ERP29, VPS35, ING3, GOT1, EXOSC5, STIM1, RPL31, NDUFA10, NIT1, SEPHS1, RPS19, FSAF1, SEC61B, ACAA1, MT-ATP6, FERMT3, EIF4G2, AKAP8L, RAD9A, TRIP13, YWHAE, PNP, PACSIN2, NEU1, EIF2S2, PLOD1, HSPE1, PRDX1, DKC1, GTPBP4, EMD, DDX39B, ALDH4A1, MRPL49, RCC1, WDR82, RPS8, TECR, XPOT, USE1, ANK1, SND1, NUP35, LGALS8, TXNDC17, KRT18, PRKAB1, PTRH2, NDUFB3, RSL1D1, SDHA, PFKP, TPM3, RPS29, NDUFA8, FLYWCH2, CMBL, PNN, MYDGF, CCNA2, RAB1A, EMC7, SRA1, NLN, DDX20, LRRC59, SLC39A14, TRIP10, EIF3F, FN3KRP, CISD1, HNRNPF, BKGD, FECH, SACM1L, CSTF2T, AP1G1, VAPA, ARNT, RPL28, RPP30, IKBIP, CORO1B, BOP1, CNOT3, CALCOCO2, OPA1, KHSRP, SERPINH1, UBL4A, NDUFS8, IKZF1, BZW1, PPP1CC, LYPLA2, LAP3, GART, CDCA5, TIPRL, LSM14A, CD2AP, MRFAP1, NAA15, MFAP1, PDCD4, ERI1, SSR3, AKR1A1, HSDL2, SF3B2, PPID, NDRG2, DCXR, ALDOA, ARHGDIB, RTN4, CKB, CCDC6, PGM2, SSBP4, MRTO4, QKI, RPS17, THOC6, PSMB6, MCM6, HNRNPU, TMCO1, RPL3, ATL3, GGH, SCAF4, SYNCRIP, TMED5, CD2BP2, ANXA7, ENY2, ANXA4, RTN1, TMX1, PPP2R1A, CORO1C, UTP14A, PHF23, YIF1B, GOSR2, PSMD8, ENO1, CDKAL1, TAX1BP3, SLC38A5, NIT2, UTP3, MIA3, GLO1, TGM2, RER1, DCP1A, SLC2A1, HOXB9, ZC3H11A, SNU13, MAGT1, SMIM20, RBBP5, SORD, TRIM28, ATP6V1H, PDIA6, GFPT1, HSD17B10, YWHAB, CLNS1A, OSBP, EHD1, WDR1, VASP, CCAR2, PDCD6, MTCH2, IKBKG, MRE11, ARHGDIA, PPP6C, TNFAIP8, FBXL12, SSB, SEC13, VPS4A, PC, MRM3, MLF2, NAT10, UBA1, NCOA5, SRP14, TUBB, RPRD1A, APOOL, RPL10A, GTPBP1, RPS11, CHMP2A, NCLN, SRRT, RPL35A, TCP1, NCAPG, NOL7, SSBP1, ARG2, BRIX1, MED20, MEMO1, HCFC1, PRDX5, DCUN1D1, PPP1R9A, CHD4, MAPK1IP1L, PSMD10, PSMC1, FUBP1, SLC2A10, MAGEB2, DNAJA1, MKI67, ERP44, NACA, FLNB, BMS1, NDUFS1, NAMPT, CZIB, GPKOW, SURF4, RBM39, BAG2, IGF2BP1, SAE1, RIPK1, POLDIP3, NOP56, COQ9, CPOX, HEMGN, JUND, FDPS, FABP5, TOMM70, CCDC86, MBD3, SRP54, UBA2, FUNDC1, UBE2V2, SYNGR2, RFC4, HIGD1A, DDAH2, LSM8, ARHGEF2, CHP1, PPM1A, MATR3, RBP5, FUBP3, DDX50, PSMD2, NDUFS2, LYRM7, SNX2, SNW1, KIF11, FARSB, MRPS31, DEK, ECI2, SLC25A24, HNRNPUL1, UTP11, CCNB1, PCNA, WDR12, ACIN1, PDHA1, SH3GLB2, SNRPF, SLC25A6, GET3, ILRUN, SDF2L1, DAP3, SPCS1, UBE2G1, STOML2, CSTF2, ATP5F1A, HNRNPA0, UTP18, HPRT1, SAMSN1, PARK7, MED18, PRDX6, SH3BGRL, RRP15, LTA4H, SELENBP1, CDK2, NSUN2, SNRNP40, PPP1R14B, PGD, HSPB1, DNM2, ETFB, PSMD9, MAGEB1, HMGCS1, REEP5, TCEA1, CCT4, RBM5, ATP5F1D, MGST2, AKR1D1, CRKL, ISG15, TMEM109, PARP1, PGAM5, TXN, PELO, SPCS2, NUP62, KRAS, ILF2, THOP1, LSM6, FASTKD2, NUDCD2, CTSB, LUC7L3, CAPG, TXNDC5, INCENP, SF3B4, RPLP2, BAIAP2, AHNAK, PAFAH1B1, C11orf98, RIF1, ASH2L, GLOD4, IER3IP1, NMD3, FAT3, G6PD, RARS1, BPNT1, COPZ1, SRSF1, CTSA, BCLAF1, NR3C1, AFG3L2, CARHSP1, GIGYF2, FASTKD4, FUCA1, SERBP1, RPL18, APEX1, JUNB, RBM42, IFT25, SLC25A37, POLR2H, ETF1, DHPS, NASP, CCT8, RACGAP1, CLPP, CRADD, PDCL3, PPP1R8, UBXN4, LSM5, COASY, RRS1, CDK4, GNG5, NPM3, ELAVL1, MRPL4, TMED10, PFKL, NUP153, ARPC2, PSMC3, WDR77, GPAT4, EIF3I, CAND1, SLC4A1AP, GTF2E1, SMNDC1, TOP2A, LMNA, SLC25A5, DAD1, HIC2, H4C1, MCM4, NMU, HK1, KPNA2, RHOG, PPP4R2, RPN1, CTPS1, SPC25, PICALM, NFS1, EIF6, IDH3B, MRPL48, BYSL, PGK1, THYN1, PPOX, TPT1, FUS, DRAP1, RAB5B, SAFB2, OAT, GPATCH4, FKBP4, RIOK1, CHCHD3, TMEM33, BANF1, LRRC47, PXN, RBM22, LETM1, LRIF1, ACBD3, CBX5, MAP2K2, DMAP1, NUP133, LIMA1, TWF2, KATNAL2, YWHAQ, PPT1, PMPCA, PPAT, NUDT21, RAB8B, PRRC1, ATP5F1B, RPA1, LMNB1, CDK6, HDDC2, EIF1AD, C1orf35, CAP1, OCIAD1, RAB7A, NSA2, AP2M1, CBFB, DNAJB1, PPM1F, POLR3D, PSMD7, PRKCI, RTCA, VCP, EPB41, LDB1, ATP6V1B2, FLNC, NUDC, RTF1, HNRNPM, DDX21, VAMP7, NCAPH, KARS1, PDHB, QDPR, GATAD2A, PSMD12, GRAP2, TIMM17A, PCMT1, ARHGAP1, GLA, MED15, EIF2B4, PDXK, NECTIN2, RPS13, MYH10, HSPA4L, EZR, NMT1, LSM12, PTGES3, STX4, ACTBL2, PRDX2, GSPT2, CCAR1, PAICS, FAM3A, DYNC1I2, NDUFS4, SUGP2, UBXN1, PSMB2, GTF3C5, RPS3A, ALDH18A1, GOLPH3, BTK, NSFL1C, NPLOC4, SNRNP27, USP39, RPL7L1, EIF4B, DNAJC8, ZNF207, SBDS, IK, HMGB1, RPS21, POLDIP2, ZMPSTE24, PINX1, COPE, NDUFAF2, AIFM2, SH3BGRL3, RPL30, AP2B1, CDC42EP4, PPIL1, NFE2, FLOT2, FUNDC2, RPL7A, C9orf78, QSOX2, MRPL39, RPSA, MPG, FBL, HM13, UBXN7, APOE, CMAS, TMX2, AK1, MCM2, PEBP1, GLUL, PPIA, DTL, LYPLAL1, PSMC5, LARP4, CAPRIN1, NDUFA6, SMIM1, TRMT112, REEP6, SNRNP70, ATF7, FLOT1, TUBB4B, RTCB, HAGH, HP1BP3, MAT2B, STAU1, UBE2S, RPL12, SON, LACTB2, SUPT5H, CNOT9, SPN, SERPINB9, CRYZ, PABPN1, RPL36, NANS, ATP6V0D1, PTPA, PRPF4, MKKS, PSMD1, WDR74, ARL3, NUP54, IGF2BP3, HIGD2A, ISG20L2, DTD1, RBM14, RNASEH2A, PPP1CA, HSPA14, STX3, NUP155, RING1, PNKP, SDCBP, RPL10, RANBP3, TEX264, MCM7, NAA10, OXA1L, PAFAH1B3, UPF1, YWHAG, HSPA5, NSMCE1, ATP5MF-PTCD1, HNRNPH2, TIMM50, AAR2, ALKBH7, RAP2B, DECR1, SRM, DNAJC9, CYC1, RANGAP1, CHMP1A, CCDC25, SUCLA2, TSG101, SNIP1, NUP214, DDX17, STAT5B, NXF1, RNH1, ZYX, PRKAR2B, DNAJA2, PRMT3, EXOSC8, EEF1B2, PLSCR1, ABCF3, P4HB, IPO7, SUPT4H1, ACP1, DNAJB4, ALDH1A2, PLIN3, MRPL13, CAPNS1, NUP205, ARID1A, CDC123, SNAP23, NDRG3, SCD, MTA1, MCRIP2, SLC16A1, CTSD, IRF2BP2, MEX3D, NUDT4, MPP1, MSI2, PRKCB, ADH5, MRPL17, IMPDH2, MSH2, CLIC2, MRPS35, NDUFA11, BROX, PIGS, BAX, MORF4L1, TK1, MYH9, DLAT, NSF, VIM, SEC31A, STX12, LSM2, SRPRB, KIF22, FKBP2, CLIC1, RPAP3, TRMT2A, TBL1XR1, MOV10, PLEKHG4, CACYBP, PPIH, COPS3, TBCB, CACNA1A, SRCIN1, POLR2L, UQCR11, STK3, RTRAF, LARP1, SNAP29, MTX2, PPME1, IST1, RAC2, SMAP1, FAR1, SOD2, RPL32, GTPBP2, TMEM205, SEC11A, COPB2, DNAJC2, SNAPIN, EHD2, TXNDC12, YIPF5, EIF2B1, MAPRE3, FAF1, XPA, WTAP, NOSIP, PPP1R14A, MCTS1, SMU1, COX4I1, RBM8A, UBLCP1, GFM1, HACD3, PFDN2, NELFE, CTNNA1, ACTR3, TAL1, EIF2S1, STIP1, STAT3, EIF3D, EIF3E, NUP50, POGLUT1, UTP6, DDX56, KDM1A, PSMD4, PCYOX1, DNTTIP2, PAIP1, NELFA, IDH3A, RUVBL2, CYCS, RRP1, FIS1, FARSA, TXNIP, RSL24D1, TRMT10C, ATAD3A, LAGE3, RAB6A, PRPF40A, GAPVD1, GSTP1, GORASP2, GGCT, NRDC, ZNF787, TPR, GTF2B, ARF6, JUP, DCP2, DDOST, GSR, DIAPH1, STAT5A, PSMF1, RFC5, RALY, RPS15, HSPA6, SNRPD1, HSPD1, DYNLL1, SRRM2, NAP1L4, NUP107, ISOC2, PRPF6, LDHB, PRKAR2A, MRPS16, SMARCA4, DDRGK1, SFXN1, THG1L, TMEM50A, LYPLA1, TIAL1, KIF5B, PDCD6IP, UXT, TMEM263, MORF4L2, RAB4A, PRDX3, SQSTM1, DLST, EIF3G, H1-5, USF2, ANAPC10, SF3A1, ANAPC7, STT3A, NDUFV2, HDAC2, SF3B1, AP2A1, UBE2M, DIMT1, TOP1, TYMS, PAFAH1B2, HDGF, SLC25A13, DPP3, MAP1B, CDC50A, CDC5L, PRPSAP2, TRNAU1AP, RAD51, EIF4H, RRP1B, INPP1, YBX3, ALDOC, GATAD1, TRIM27, PQBP1, PEF1, PLD3, SELENOS, ADISSP, CAPZA2, PKLR, GSTO1, ZC3H4, TRAM1, MRPS34, MTA2, GHITM, NDUFAF4, TOMM34, MRPS2, USP10, SFXN3, MMGT1, TIMM44, PPA2, CAB39, MFN2, EFTUD2, RALA, GRB2, PSMA3, RGS10, PRPF38A, CHORDC1, CUL1, SAFB, NUMA1, NDRG1, CBX3, CBS, NOPCHAP1, PSMC4, DCTN2, RPL19, SEH1L, CCNT1, FRA10AC1, MPLKIP, NQO2, HNRNPD, CKAP5, PSMA1, TXNDC9, FADD, XPO1, NDUFA12, DNAJC19, PSMB4, RIOK2, SLBP, RBM28, SSX1, UCHL5, MYBBP1A, SNRPD3, HNRNPA3, COX15, YARS1, EBNA1BP2, KIFC1, CUL3, PSMB3, COPB1, LGALS1, ZNF326, SF3A3, RCC2, EIF4A3, HSP90B1, H1-10, RDH11, RAB18, CMIP, EBP, GRSF1, TMEM70, BUD31, MRPL11, ATG3, AGK, ATP6AP1, TSFM, LASP1, CLINT1, GET4, RPS25, SOD1, MAPK1, ABI1, GMPS, SLC35A4, DNAJC11, PSMD5, RPL21, SUCLG1, PHB2, CIZ1, PSMA4, PPM1B, PRPF19, GSN, COX6C, POLR2G, MCM5, PSMD13, PRKRA, OXSR1, EMC1, CYP51A1, RPS5, ATP6AP2, ESYT2, VPS29, PSMD14, GOLPH3L, DERA, KPNA4, RPL35, UNC45A, TLE5, DDX46, ACTN4, PSMB5, RPS14, NAE1, TCOF1, GCLM, PSMA2, PDIA3, HNRNPDL, HINT1, NUDT9, FAM50A, NECAP2, FCRL3, WDR46, TUBB6, CHMP3, NQO1, TRAPPC4, SERPINE1, ATP5PB, PYCR1, STK4, PTPN1, ACLY, ACSL3, GSS, PSPC1, HBS1L, CDV3, FAU, CAD, ARHGAP17, ATP6V1C1, SAP18, COPS6, ABCF1, ENTPD8, SLC38A2, DPH5, PHPT1, PDAP1, CHMP4B, LAMTOR1, PSMC2, GCN1, PRAME, NARS1, TMEM165, NCBP2, MBOAT7, NDUFA5, GAPDH, LMAN1, ERH, EPM2AIP1, CDK5, ATP1B3, LRPPRC, SNRPD2, MRPS7, KRTCAP2, ACADM, ARMC6, HADH, SLC1A5, LARP4B, DUT, CFL1, EPRS1, ASCC1, BTF3L4, ITGB6, SUCLG2, PSMD11, SACK1A, NGDN, SH3GL1, RPF2, GABARAPL2, LSM4, SMARCE1, TUBA1B, DPH2, RAB10, YTHDF3, XRCC5, PMVK, RAB35, RBM7, DHX15, NONO, ZW10, SRI, XPO5, HMMR, GLRX3, KPNA1, DYNLT1, RPN2, POLD3, ELOC, PDCD10, TARS1, TXLNG, RHEB, PSMB7, ADRM1, ZNF384, GSPT1, RRP8, CROCC, HNRNPR, GMNN, UBE2G2, SMARCD2, NDUFB4, MT-CO2, PRMT5, DDX6, INTS9, POR, DNAJB11, NMNAT1, TALDO1, EIF3K, DNM1L, TMOD1, TMEM106B, ZNF385A, CDC37, SUB1, MMAB, EIF4E, PSPH, SQLE, PYCR2, GOLGA7, CCT2, CS, OLA1, TMEM41B, STRN3, RBM25, SNRPC, YWHAH, PRIM2, RAN, RELA, GNAI3, SCYL2, SERPINB1, UFD1, GNPDA1, ARF4, TAF7, RBM12, NOB1, RPL5, TIMM23, ATP5PO, ASF1B, LMAN2, IMPA1, AMFR, TNPO3, CLTC, UQCRC2, ARID3A, DCTN4, EXOSC10, ERG28, ERGIC2, LONP2, YY1, GLMN, PPM1G, VTA1, PPP1R10, PHB1, DNPH1, IGF2BP2, EIF5A2, MBD2, ADSS2, GLYR1, STRAP, SRPRA, EXOSC3, AGTRAP, SRSF8, AAMP, TOMM7, CAPZB, RPS27, UQCRB, GANAB, MSN, FXR2, RPL4, MAK16, CERS2, ISOC1, RAB11FIP1, RPS3, TFG, VPS25, EIF2A, RAB8A, PLRG1, SUMO3, VAT1, ARL1, HMBS, DUSP23, CASP6, ZNF593, PSMD6, ARL6IP5, FIP1L1, CPSF7, GNL3L, CPNE3, CNOT11, USP5, USO1, NUTF2, ABHD14B, PPIB, EIF3L, DIABLO, UBE2I, PFDN5, MVB12A, NOP2, PTBP1, ANXA6, VAMP8, WDR18, LZIC, RABIF, COIL, TACC3, THUMPD1, PTBP3, CTNND1, U2AF2, CDC42, JAGN1, CRTAP, MRPL24, RPS2, EIF5, HSPBP1, NAXE, JUN, NIFK, UCK2, MRPS14, MOB1A, PPP1R7, SUN2, LARS1, RPL22, EIF2AK2, AHSA1, SEC62, PJA2, HSD17B4, PDLIM1, SSR4, ATP1A1, PDIA4, MTREX, SPCS3, GTF2F1, AP3M1, C1orf174, ITGB1, TMUB1, BAG3, RAB13, HSPA13, RPL27, PRIM1, SRPK1, SAR1A, RAE1, BCAP29, MTHFD2, EEF1D, DCAF13, TOR1AIP1, CRYAB, NDUFA9, MACROH2A1, DARS1, TRAP1, NUDT1, LMNB2, KPNB1, C1QBP, ACADVL, FKBP3, TUFM, EIF5B, VRK1, PUS7, UQCC2, RPA2, ANXA1, ARPC3, AGFG1, NOP58, TIMM13, ACAT2, DDX47, EIF3M, SKA2, HSPA8, OSTF1, SPIN1, PIP4K2A, ATG4B, G3BP1, GSE1, AHCY, TOE1, TBL2, CIAPIN1, IDE, PRPF8, SRSF9, ACTR1A, SRP68, RAD21, HSD17B12, PBK, ELP3, PES1, ABRAXAS2, RAB14, ASNS, UFM1, CCT5, BID, SMAP2, CTSC, MRPS30, PRRC2C, DTNBP1, APMAP, SFPQ, AKR7A2, CTTN, RPRD1B, CUL5, TPI1, ZPR1, STAM, ATP5F1C, PUS1, MAP4, CHMP5, VDAC2, BUB3, BSG, CHMP2B, ERGIC3, CYSTM1, PCYT2, RPS24, ARFGAP2, VARS1, FSCN1, HIKESHI, PDLIM4, PCNP, CLIC4, TMEM209, SF3B6, NUP37, SLC25A11, FAM162A, AP3B1, COMT, ESD, GTF2I, MRPS27, AK3, TOMM5, VAPB, TMEM214, POLR2E, MDH1, IQGAP1, RPS7, THUMPD3, RPL27A, RNF2, COPS2, CWC22, CHMP7, PLPBP, DRG2, RPL29, HSPA9, SELENOK, UBFD1, PREP, TOMM20, ATXN2L, ILF3, CHERP, CCDC12, HDLBP, PGRMC2, HNRNPK, PCBP1, CHTOP, HNRNPAB, PPIL2, TIMM17B, SDHB, KTN1, NDC80, DSTN, SCFD1, PGAM1, RCL1, STX5, TRA2B, PRMT1, CTH, ALG5, HADHB, TBP, STXBP2, SHMT2, NDE1, WIPI2, REEP4, ATP6V1A, TXLNA, RPL23, DNAJB12, THRAP3, ANXA5, MRPS15, ARL15, UQCRQ, AATF, TAGLN2, GALNT2, GNL2, CCDC47, CCT6B, ARPC5, APEH, AIFM1, CPSF6, MFGE8, AURKB, SH3GLB1, HMG20A, TTLL12, EMC3, DCTD, VPS26A, XRCC6, AUP1, NOP14, EDN1, EMC4, FXR1, ACTN1, RIC8A, TPX2, CCT6A, DHX9, MTHFR, MT-ATP8, IDI1, ZC3H14, NUCLEOLIN, NUFIP2, EIF2B2, WARS1, ACAT1, GALE, NUP210, DHCR24, SSRP1, CSDE1, CDCA8, RBM3, NDUFB9, NSDHL, UAP1, MEPCE, AMD1, ATP5MG, FTH1, PCBP2, NME1, RPS16, RAD23B, COPS5, BZW2, FLNA, TMBIM6, HNRNPH1, ARPC1B, SYF2, FH, RCOR1, TFAM, LAPTM5, LSM1, SCARB1, CSNK2A2, GOT2, U2SURP, CCDC124, HYCC1, MRPL19, SUMF2, RRBP1, STAT1, ARFGAP1, CAPN1, CFAP298, PLIN2, UBE2K, TNPO1, PDLIM5, DERL1, RAVER1, CHMP1B, CNN2, PGLS, EFHD2, GRWD1, SPR, ACOX1, SMARCC1, IDH1, PTPN7, NAPA, PPIF, NUF2, PFDN1, ZRANB2, KCTD5, NUSAP1, HDAC1, PMPCB, PHAX, RBM10, RBM15, SDE2, DDX39A, ESYT1, API5, PITPNB, HAT1, NAA50, YBX1, NAP1L1, GLS, SEC24B, ACO2, UFC1, JMJD6, HAX1, SNRPA, ETFA, TERF2IP, RPL13, IARS1, SUGT1, DDX27, CCNDBP1, ABCF2, CCT7, PRPF31, CNOT2, SNX6, ATOX1, RFC3, USP7, SLX9, PSMA5, U2AF1, IPO9, ATXN2, MTFR1L, ATAD3B, TMEM126A, TGFB1, NCK1, BLVRA, BCAP31, RUVBL1, PFN1, TTC4, PSMC6, EIF4G1, MCU, MS4A7, MIF4GD, MAT2A, UQCC5, NOP16, CCT3, HSD17B11, DDI2, ATP6V1E1, ACTR2, RPL7, COXFA4, NMI, PDE12, INO80C, C1orf122, YOD1, GNA13, RNPS1, ABCB7, PSMA6, SERPINB6, POMP, UBE2Q1, RPL6, ACOT13, BNIP3L, DDB1, UFSP2, ANXA11, DENR, DDX18, SRP72, RPS6, DDX24, TRAPPC3, CANX, TSLIG1, HGH1, AP1M1, S100A11, RBM23, ARMC1, RAP1GAP, DNAJC7, OSBPL9, AIMP2, RFESD, HMGB2, RPL9, SRSF7, PSAT1, PIN1, MLEC, RTN3, ATP5MK, COPS7B, RNPEP, PUF60, SSR1, BCL2L13, SF3B3, BABAM2, ADD3, TMBIM1, RNF220, DCAF7, NPM1, YTHDF2, DNAJC6, MESD, TIA1, BUD23, FKBP8, CARS1
Column: mmc2.xlsx-table-Gene_names
Caption: and 148 in the BMM mimicking setup (Figure 6D and the protein list in **Table S1**)  Table S1. Proteins identified by QuaNCAT-MS in K562 cells in CO versus N conditions, related to Figure 6K562 cells were cultured for 72 h in normoxia mono-culture (N) or hypoxia co-culture (CO) followed by incorporation into the synthesized peptides L-homopropargylglycine (L-HPG) and ‘heavy’/’medium’ Lys or Arg for 4 h. Click chemical reaction used to covalently bind biotin from azide to HPG, then nascent peptides enriched by binding to beads. Identification and quantification of the peptides using SILAC-MS based on the ratio of ‘heavy’ to ‘medium’ peptides intensity detected. Results from 3 independent experiments. Comparison of proteins upregulated (fold change log2>0.6, UP) or downregulated (log2<−0.6, DOWN) in CO versus N conditions

Genes (301): UBAC1, POLD3, RPS15, BZW1, PDCD2L, INTS9, SACK1H, PRIM1, PREP, THUMPD1, LEPROT, ACAA1, TCP1, H4C1, AKT2, HDGFL2, RRM1, GFUS, EXOSC7, ANXA4, NAP1L1, CAV2, RBMX, PTRH2, SNX9, TSEN34, UAP1, ATIC, ALDOC, TARBP2, RAB23, MCM7, NUP210, HGH1, PEBP1, CCNA2, PAICS, HBG2, DUSP12, MRPL30, ADAM10, GSTO1, PIR, SNRPF, H1-5, GNL3, XPO5, EHBP1L1, IPO9, SLC6A6, FN1, FN3KRP, RFC5, RAB21, RPS29, EBP, SH3GLB2, HBZ, MRPS24, RPL10, NNT, RBM34, XRCC5, MEMO1, PRPF38A, SLC38A5, CTCFL, SPCS1, TIMM17A, MRPL1, NSMCE3, TRA2B, MINPP1, HMGA1, TLE3, CCDC9, G6PD, GLUL, STOM, ZBTB7A, NUP188, EIF2B1, DLGAP5, CCT6A, LCP1, SPDL1, CIAO2B, RTF1, STK10, LSR, WDR12, TUBB1, PNN, NPRL3, PCMT1, SCARB1, SELENBP1, ZNF22, PER3, HNRNPLL, GOLGA5, NUP35, FAH, NT5DC1, TRMT10A, FERMT3, EEF1D, AKR1C1, XRCC6, PDHA1, BCL2L1, GCSH, WDR77, GIPC1, DIMT1, TIMM22, SLAIN2, NDUFA9, FABP5, EIF4A1, MESD, RAB27A, MMAB, RBMXL1, ELOVL1, TRAP1, CISD1, MCAM, CTCF, SORT1, TPM1, CCNB1, CSE1L, NUCKS1, UCHL5, IDH3B, SOAT1, ATAD3B, NDUFB1, IDE, VARS1, TXN, RCSD1, DDX50, POP4, GPS1, CWC22, ERAL1, CCT4, YBX3, CCT2, RBM10, DDX52, MOGS, H3C15, ACLY, ISYNA1, TXNDC17, TIMM50, CCT5, MCM5, ARRB1, NME1, SLC39A7, NOP16, NDUFB6, SOD1, MIF, SERPINI1, PBK, H1-4, RDH11, OGFR, CDC37, DCTN3, RPP30, PCNA, HSP90AB1, REXO2, FDPS, NOB1, TYMS, KMT5A, TOLLIP, GNL3L, TPX2, EDC3, NDUFS3, PRPF6, ALDH1A2, IL19, HOXB4, GEMIN6, KIF2C, SAMSN1, PDAP1, TFRC, MLEC, ADSS2, HEMGN, NCLN, ACAT2, PA2G4, HSPE1, CRYAB, PPM1F, EBNA1BP2, ALYREF, HBG1, MAGEC2, PSMF1, COPS2, HSPA8, PPP1R14B, FDFT1, HSP90AA1, PLSCR1, ATAD3A, LYAR, SKA3, BUD23, TJP1, ADISSP, SNCG, NDC80, KNSTRN, EIF2B3, MRPS2, EXOSC2, CAVIN2, GOLGA7, POLE3, GRSF1, BCAP29, HMBS, MPZL1, IMPDH2, IPO7, VTI1B, PSMG1, PSMB4, UTP3, PLCD1, RAN, ATP1A1, HNRNPC, NSUN2, MRPL2, DDX56, SRP72, CBFB, PSMD2, TM9SF3, HSPA6, NMI, EIF4G2, PPP2R1B, PRMT1, CKB, PTGES3, BRIX1, NUP107, SFXN3, ARFGAP2, PRKAG1, SLC25A17, RAD50, CDCA3, RFWD3, RPIA, FARSA, RBM14, MT-ATP6, DDX23, MCM4, CBX1, RPS3, PPIA, DDX1, EIF4G1, KNOP1, RPL23, SRSF7, STX18, SNRPA, HMGCS1, NDUFB3, TMEM43, NPM1, TALDO1, CAT, KLF1, HNRNPDL, ATP6V1A, TRAF2, EXTL2, NHP2, LDHA, LAP3, HBE1, RARS1
Column: mmc3.xlsx-Up-Gene_names
Caption: transduced cells cultured in N or CO conditions (Figure 7A; list of proteins in **Table S2**)  Table S2. Proteins identified by QuaNCAT-MS in K562 cells transduced with shTIAR or shFMRP, related to Figure 7K562 cells transduced with shNEG, shTIAR or shFMRP (shRBP) were cultured for 72 h in normoxia mono-culture (N) or hypoxia co-culture (CO) followed by incorporation into the synthesized peptides L-homopropargylglycine (L-HPG) and ‘heavy’/’medium’ Lys or Arg for 4 h. Click chemical reaction used to covalently bind biotin from azide to HPG, then nascent peptides enriched by binding to beads. Identification and quantification of the peptides using SILAC-MS based on the ratio of ‘heavy’ to ‘medium’ peptides intensity detected. Results from 3 independent experiments. Comparison of proteins upregulated (fold change log2>0.6, UP) or downregulated (log2<−0.6, DOWN) in shTIAR or shFMRP versus shNEG, in N or CO conditions. Presented is list of proteins (given by Gene ID) identified in the 4 compared samples (y), restricted to those that were UP/DOWN in at least two experiments, whereas the direction of change in the third experiment was remained or not detected

Genes (364): MAGEB2, ALKBH7, RIOK3, NDRG2, RTN4, SPN, HHEX, CTNNA1, COX5B, MAPRE2, ALDOC, CBX5, MYDGF, MTFR1L, NRBP1, MROH6, ITGB6, IDH2, SNRPE, GNAI2, SQSTM1, EHD2, AARS1, ARHGDIB, RABGGTA, GRSF1, FYTTD1, CEBPD, UFC1, S100A6, MAFF, RAB6A, BUD31, NDUFS5, HSPA5, CRADD, RABIF, SEL1L, DCTD, TXNDC12, CHP1, BKGD, CHMP4A, SYCP1, LMNA, PLIN2, CFLAR, RNPEP, CTSL, MIA3, FGF13, UBE2H, ARHGDIA, ASAH1, PGM3, COPZ1, GSS, CAVIN2, MYH4, NDUFS6, KCTD10, ACOX1, ATP6V1B2, LGALS1, TERF2, CHMP2A, TRIM27, SDHA, NDC80, CSNK1A1, HIKESHI, ITGB1, SLU7, TMEM50A, CLEC16A, IFI35, C1orf50, ZC3HAV1, RNF187, MIF4GD, SLC25A6, AK3, SERPINE1, RGS10, SLC25A5, SH3BGRL3, LRIF1, EFHD2, MRPL22, STIM1, RAB21, GPI, SRM, LUC7L, TAX1BP3, ANXA3, CSNK1D, DLGAP4, LAMTOR3, IRGQ, ABHD14B, PTTG1IP, MIB1, TUBB3, SON, ARG2, SNAPIN, SMARCB1, TIPRL, MRPS25, ATP5IF1, NDRG1, BAG3, PRRC2C, PRPF38A, BLMH, RALB, ARL6IP4, RTN3, ICAM4, SURF4, HSPH1, DDX39B, NELFE, AKR1A1, HEBP1, TSEN15, BRD2, NIBAN2, DNAJA1, CAVIN1, RMDN1, DEK, CROCC, GOLPH3, GMPR, SLC16A1, IMPA1, STK4, SUMF2, TM9SF2, BABAM2, GTPBP2, ERO1A, CEBPB, COX7A2, RFK, DTD1, TRIM25, SOD1, CTNND1, SH3GL1, IQGAP1, ANKRD10, DNAJB9, SPART, LAPTM5, TGOLN2, DAB2, CAPG, PNO1, DMAP1, ICAM1, CPPED1, DNAJC3, CLPP, ARMC1, EHD1, COX15, VAT1, JUN, SEC61B, TUBA4A, SYPL1, SLC38A2, CTSB, PIP4K2A, PGK1, NUP50, SAMSN1, CREG1, PSAP, GLS, DAP3, GFPT1, PSAT1, DARS2, STRBP, STX3, FAM114A2, OPA1, KCMF1, ARL8A, CD46, RAB1A, TMED2, DOHH, LSM6, NMI, NUB1, STAT5B, PXN, TXNIP, DRAP1, FLNB, PCYOX1, RPS23, ATP6V1F, CCNA2, TCEA1, ISG15, PTBP3, RANBP9, YIF1B, DNAJB4, YIPF3, NUMA1, COX7A2L, EZR, CRLF3, VIM, PRRC1, BLOC1S4, SERPINH1, MAP4, CBFB, RHOC, SEC61A1, OSTC, NDUFA11, WARS1, STK24, GSR, MLEC, MAPK1IP1L, RAB27A, ZYX, DSG2, BLVRA, DECR1, ITM2A, MINPP1, PDK1, MYL6, C11orf68, HYOU1, PPP1CB, APOE, NDUFA5, ANXA1, MMP1, LEMD2, HSPA13, FBLL1, GBE1, HSPB1, CTNNA2, COPG1, TMEM43, ASNS, CD63, STK10, IL1B, NDUFB1, GCN1, ECH1, KRT18, NQO2, MPC2, UGDH, UBE2R2, OS9, GMFG, EPS15, SNF8, RAC2, DDX54, NEU1, GLO1, FLNC, FDXR, RAB11FIP1, ACADVL, SND1, ANXA4, IL19, RALA, FN1, TMED9, RHOA, RPIA, EXTL2, P4HB, DUSP3, TAF8, UBE2C, LONP1, MAPK14, FAM186A, YARS1, ATP5MK, BTF3L4, SMC1A, NIPSNAP3A, STX5, SLC7A5, APLP2, SERPINB2, CDC42, LDLRAP1, IGBP1, GIPC1, TXNDC5, DNAJB1, SSU72, DBN1, EIF2B4, MED8, GPN1, CALU, MRPS2, FRRS1, CAP1, P4HA1, S100A4, TOLLIP, SERINC1, S100A11, EIF1, DIAPH1, GRAP2, UXT, ECHDC1, SELENOS, PLSCR1, TRAM1, SSR3, UFM1, VHL, SEC61G, NAMPT, PPIG, MPG, SLC25A24, PMPCB, PHGDH, PSPH, SLC25A21, AKR1D1, ENO2, VAMP7, SLC30A1, NQO1, ANXA5, SDCBP, TIAL1, GNB1, PRKAG1, LGALS8, RNASEH2C, HK2, CUTA, DDRGK1, ESYT1
Column: mmc3.xlsx-down-Gene_names

Paper: PMC10140000
